Gene lists read by software from the paper's tables and supplementary files (Rummagene). Names were converted to human gene symbols, whatever the organism studied; row order is not kept.

Genes (5): MICB, ULBP2, GAPDH, ULBP1, MICA
Column: 12943_2022_1541_MOESM15_ESM.docx-0-Target_gene
Caption: Additional file 15: Table S5. The sequences of forward/reverse primers for chromatin immunoprecipitation (ChIP) assay

Paper: PMC8896098
